Paper: PMC12345308 (part 1 of 2)
Source: Rummagene, which extracts columns of genes from supplementary tables. Genes are given as human symbols even where the study used another organism, and not in the table's order.

Column: mmc1.xlsx-Sheet1-Table_S1_siRNA_target_sequences
Genes (7): EGFR, EPS8, LIN7C, PIK3R2, ROR2, SHB, TNIK

Column: mmc3.xlsx-SAINT_EfnB1_HEK-Unnamed_2
Genes (2454): AAAS, AAK1, AASS, ABCB10, ABCC1, ABCC5, ABCF1, ABCF2, ABCF3, ABHD12, ABI1, ABI2, ABR, ABRAXAS2, ACACA, ACACB, ACADSB, ACAT1, ACBD3, ACIN1, ACLY, ACOT1, ACOT7, ACOT8, ACOT9, ACTA1, ACTB, ACTL6A, ACTN4, ACTR2, ACTR3, ADAM17, ADAM22, ADAM9, ADAR, ADCY9, ADD1, ADD2, ADD3, ADGRL1, ADGRL2, ADIPOR1, ADNP, ADO, AFDN, AFF4, AFG2B, AFG3L2, AFTPH, AGAP1, AGFG1, AGPAT1, AHCY, AHCYL1, AHCYL2, AHNAK, AHSA1, AIFM1, AIMP1, AIMP2, AIP, AK2, AKAP12, AKAP17A, AKAP8, AKAP8L, AKT1, AKT2, ALB, ALDH18A1, ALDH7A1, ALDOA, ALG1, ALG5, ALMS1, ALYREF, AMOT, AMOTL1, AMPD2, ANAPC1, ANAPC7, ANK3, ANKFY1, ANKHD1, ANKLE2, ANKRD13C, ANKRD17, ANKRD26, ANKRD27, ANKRD28, ANKRD50, ANKS6, ANP32A, ANXA2, AP1B1, AP1M1, AP2B1, AP2M1, AP3B1, AP3D1, AP3M1, AP3S1, AP4M1, AP4S1, APBB1, APBB2, APC, APEX1, API5, APIP, APOOL, APPL1, AQR, ARAF, ARCN1, ARF3, ARF4, ARF6, ARFGAP2, ARGLU1, ARHGAP12, ARHGAP17, ARHGAP21, ARHGAP35, ARHGAP39, ARHGDIA, ARID1A, ARL1, ARL13B, ARL15, ARL2, ARL3, ARL6IP4, ARL6IP5, ARMC6, ARMC9, ARPC3, ARPC4-TTLL3, ASAP1, ASCC2, ASH2L, ASNS, ASNSD1, ASPSCR1, ASS1, ATAD1, ATAD3A, ATAD3B, ATAD5, ATAT1, ATG2A, ATG9A, ATP1A1, ATP1B3, ATP2A2, ATP2B1, ATP2B4, ATP5F1A, ATP5F1B, ATP5F1C, ATP5ME, ATP5MF-PTCD1, ATP5MK, ATP5PF, ATP5PO, ATP6AP1, ATP6V1A, ATP6V1B2, ATP6V1H, ATP7A, ATXN10, ATXN2, ATXN2L, ATXN7L3B, AUNIP, AURKAIP1, AURKB, AVEN, B2M, BABAM1, BABAM2, BACC1, BAG2, BAG3, BAG4, BAIAP2, BAIAP2L1, BASP1, BAX, BAZ1A, BAZ1B, BBS2, BCAP31, BCAS3, BCCIP, BCLAF1, BCR, BET1L, BICD1, BICD2, BLTP3B, BLZF1, BMS1, BOLA2, BPTF, BRD2, BRD3, BRD4, BRDT, BRIX1, BRSK2, BSG, BTF3, BUB1B, BUB3, BUD13, BUD31, BYSL, C1QBP, C1orf35, C2CD5, CAAP1, CAB39, CABLES1, CACTIN, CACYBP, CAD, CADM4, CALD1, CALM1, CALR, CAMK2D, CAND1, CANX, CAPRIN1, CAPZA1, CAPZA2, CAPZB, CARMIL1, CARMIL2, CARS1, CASC3, CASK, CASP3, CAST, CAVIN1, CAVIN2, CBFB, CBLL1, CBR1, CBX2, CBX3, CBX4, CBX5, CBX8, CBY1, CC2D1A, CCAR1, CCAR2, CCDC102A, CCDC12, CCDC124, CCDC137, CCDC144A, CCDC22, CCDC28A, CCDC47, CCDC50, CCDC6, CCDC8, CCDC85C, CCDC86, CCDC88A, CCDC97, CCNB1, CCNK, CCNL1, CCNL2, CCNT1, CCNY, CCP110, CCT2, CCT3, CCT4, CCT5, CCT6A, CCT7, CCT8, CD2AP, CD2BP2, CDC123, CDC20, CDC23, CDC37, CDC42, CDC42BPA, CDC42BPB, CDC42EP1, CDC42EP3, CDC42EP4, CDC5L, CDCA3, CDH2, CDK1, CDK11B, CDK12, CDK13, CDK14, CDK16, CDK2, CDK2AP1, CDK5, CDK5RAP1, CDK9, CDKAL1, CDKN2A, CDKN2AIP, CDON, CDV3, CDYL2, CEBPZ, CELSR2, CEMIP2, CENPV, CEP170, CEP41, CEP55, CEP85, CEP89, CETN2, CFAP20, CFL1, CFL2, CGGBP1, CHAF1B, CHAMP1, CHCHD3, CHCHD4, CHD1L, CHERP, CHMP1A, CHMP2B, CHMP4B, CHORDC1, CHTOP, CIAO1, CIAO2B, CIAPIN1, CIRBP, CISD1, CKAP2, CKAP4, CKAP5, CKB, CKS2, CLASP2, CLASRP, CLINT1, CLK3, CLNS1A, CLPTM1L, CLPX, CLTB, CLTC, CNBP, CNDP2, CNKSR3, CNN2, CNN3, CNNM3, CNOT1, CNOT11, CNOT12, CNOT2, CNOT3, CNOT9, CNP, COBLL1, COG1, COIL, COPB1, COPE, COPG1, COPG2, COPS3, COPS4, COPS7A, COPZ1, COQ5, COQ8A, CORO1B, CORO1C, CORO7-PAM16, COX4I1, COX5B, COX6B1, COXFA4, CPNE1, CPNE8, CPPED1, CPS1, CPSF1, CPSF2, CPSF3, CPSF4, CPSF6, CPSF7, CPVL, CRCP, CRKL, CRMP1, CRNKL1, CS, CSDE1, CSE1L, CSK, CSNK1E, CSNK1G3, CSNK2A1, CSNK2B, CSPG4, CSRP1, CSRP2, CSTF1, CSTF2, CSTF3, CTBP1, CTBP2, CTDSP1, CTDSP2, CTNNA1, CTNNA2, CTNND1, CTPS1, CTR9, CTTN, CUEDC1, CUL2, CUL4A, CUL4B, CWC22, CWC25, CWC27, CXADR, CYCS, CYFIP1, CYFIP2, CYLD, CYTH1, DAAM1, DAP3, DARS1, DAZAP1, DBNL, DBR1, DCAF7, DCBLD1, DCLK1, DCP1A, DCTN1, DCTPP1, DDB1, DDOST, DDX1, DDX10, DDX17, DDX18, DDX19A, DDX20, DDX21, DDX23, DDX24, DDX27, DDX28, DDX31, DDX39A, DDX39B, DDX3X, DDX41, DDX42, DDX46, DDX47, DDX5, DDX50, DDX52, DDX54, DDX56, DDX6, DENND4C, DENND6A, DENR, DEPDC1B, DEPDC7, DGCR8, DHCR7, DHFR, DHRS7B, DHX15, DHX29, DHX30, DHX36, DHX37, DHX40, DHX8, DHX9, DIABLO, DIAPH1, DIAPH3, DIDO1, DIMT1, DIP2B, DIS3, DISP1, DKC1, DLAT, DLD, DLG1, DMAP1, DMTN, DNAAF5, DNAJA1, DNAJA2, DNAJA3, DNAJB1, DNAJB11, DNAJB14, DNAJB6, DNAJC10, DNAJC11, DNAJC13, DNAJC2, DNAJC8, DNM1L, DNM2, DNMT1, DNPEP, DNTTIP2, DOCK11, DOCK6, DOCK7, DPF2, DPM1, DPY30, DPYSL2, DPYSL3, DPYSL4, DPYSL5, DRAP1, DRG1, DRG2, DROSHA, DSC2, DSG2, DSP, DSTN, DTNA, DTYMK, DUT, DVL2, DVL3, DYNC1H1, DYNC1I2, DYNC1LI1, DYNC1LI2, DYNC2I1, DYNC2I2, DYNLL1, DYNLL2, DYNLRB1, DYNLT1, DZIP1, EBNA1BP2, ECH1, ECHDC1, ECI2, ECPAS, ECSIT, ECT2, EDC3, EDC4, EDF1, EEF1A1, EEF1B2, EEF1D, EEF1E1, EEF1G, EEF2, EEFSEC, EFHD2, EFNB1, EFNB2, EFNB3, EFTUD2, EGFR, EGLN1, EHBP1, EHD1, EHD4, EIF1AX, EIF2A, EIF2B1, EIF2B3, EIF2B4, EIF2S1, EIF2S2, EIF2S3, EIF3A, EIF3B, EIF3C, EIF3D, EIF3E, EIF3F, EIF3G, EIF3H, EIF3I, EIF3K, EIF3L, EIF3M, EIF4A1, EIF4A3, EIF4B, EIF4E, EIF4E2, EIF4G1, EIF4G2, EIF4H, EIF5, EIF5A, EIF5B, EIF6, ELAVL1, ELMO2, ELOA, ELOB, ELOC, ELP1, EMC1, EMD, EML4, ENAH, ENO1, ENSA, ENY2, EP400, EPB41, EPB41L1, EPB41L2, EPB41L3, EPB41L4B, EPB41L5, EPHA2, EPPK1, EPRS1, EPS15L1, EPS8, ERAL1, ERBB2, ERBIN, ERH, ERLIN1, ERLIN2, ERVK3-1, ESF1, ESS2, ESYT1, ESYT2, ETF1, ETFA, EWSR1, EXOC4, EXOC7, EXOSC1, EXOSC2, EXOSC3, EXOSC5, EXOSC6, EXOSC7, EXOSC8, EXOSC9, EZR, FAF2, FAM107B, FAM111B, FAM117B, FAM120A, FAM133B, FAM171A1, FAM171A2, FAM171B, FAM50A, FAM76B, FANCI, FAR1, FARP1, FARP2, FARSA, FARSB, FASN, FASTKD2, FAU, FBL, FBRS, FBRSL1, FBXL17, FCHSD2, FDFT1, FEN1, FERMT2, FGD1, FHL1, FIP1L1, FKBP3, FKBP4, FKBP7, FLG2, FLII, FLNA, FLNB, FLOT1, FLOT2, FLVCR1, FLYWCH2, FMN2, FMNL2, FMR1, FNBP1L, FOXK1, FOXK2, FRG1, FRS2, FTH1, FTSJ1, FTSJ3, FUBP1, FUBP3, FUS, FXR1, FXR2, FYTTD1, FZD6, G3BP1, G3BP2, GAB1, GADD45GIP1, GALK1, GANAB, GAPDH, GAPVD1, GAR1, GART, GAS7, GATA4, GATAD2A, GATAD2B, GCAT, GCLM, GCN1, GDI2, GEMIN2, GEMIN4, GEMIN5, GEMIN8, GEN1, GFM2, GID8, GIPC1, GIT1, GLMN, GLO1, GLOD4, GLT8D1, GLYR1, GNAS, GNB5, GNL1, GNL2, GNL3, GNL3L, GOLGA3, GOLM1, GON7, GOPC, GORAB, GOSR1, GPALPP1, GPATCH1, GPATCH4, GPATCH8, GPHN, GPKOW, GPRC5B, GPRIN1, GPRIN3, GPSM1, GPSM2, GRK2, GRWD1, GSE1, GSK3A, GSPT1, GSPT2, GSR, GSTP1, GTF2F1, GTF2F2, GTF3C5, GTPBP1, GTPBP4, GUCY1B1, GUF1, GYS1, H1-10, H1-2, H1-3, H2AC1, H2AC20, H2AZ1, H2BC11, H2BC5, H3-3B, HACD3, HACL2, HADHB, HAGH, HAUS4, HBS1L, HCFC1, HDAC1, HDAC10, HDAC2, HDAC6, HDDC2, HDGF, HDGFL2, HDHD5, HDLBP, HEATR3, HELLS, HEXIM1, HGS, HINT1, HIP1R, HIRIP3, HK1, HK2, HLA-A, HLA-C, HLCS, HMG20A, HMGA1, HMGB1, HMGB2, HMGB3, HMGCS1, HMGN1, HMGN2, HNRNPA0, HNRNPA1, HNRNPA2B1, HNRNPA3, HNRNPAB, HNRNPC, HNRNPD, HNRNPDL, HNRNPF, HNRNPH1, HNRNPH2, HNRNPH3, HNRNPK, HNRNPL, HNRNPM, HNRNPR, HNRNPU, HNRNPUL1, HOOK1, HP1BP3, HPRT1, HRNR, HS1BP3, HSD17B10, HSD17B12, HSD17B4, HSDL2, HSP90AA1, HSP90AB1, HSP90B1, HSPA12A, HSPA14, HSPA1B, HSPA2, HSPA4, HSPA4L, HSPA5, HSPA8, HSPA9, HSPB1, HSPBP1, HSPD1, HSPE1, HSPH1, HTRA2, HUWE1, HYCC1, HYOU1, IARS1, IDH3B, IDI1, IFIT5, IFRD1, IFT22, IFT74, IFT81, IGBP1, IGF2BP1, IGF2BP2, IGF2BP3, IGF2R, IK, IKBKG, ILDR2, ILF2, ILF3, ILK, ILKAP, IMMT, IMPDH2, INA, INCENP, INTS2, INTS4, IPO11, IPO4, IPO5, IPO8, IPO9, IQGAP1, IRAK1, IREB2, IRF2BP1, IRS2, IRS4, ISOC1, ISOC2, ISY1, ISYNA1, ITCH, ITGA1, ITGA2, ITGA4, ITGA5, ITGA6, ITGA7, ITGAV, ITGB1, ITSN1, IVD, JAG1, JAG2, JAKMIP1, JAM3, JPT1, JPT2, JUP, KANK1, KANK2, KARS1, KAT7, KATNB1, KAZN, KCMF1, KCTD12, KCTD3, KDM1A, KDM5A, KDM6A, KGD4, KHDRBS1, KHDRBS3, KHSRP, KIAA1191, KIAA1217, KIAA1671, KIDINS220, KIF11, KIF1B, KIF22, KIF23, KIF2C, KIF5B, KIFBP, KIRREL1, KLC1, KLC2, KLC4, KLHDC10, KLHL26, KMT2A, KNOP1, KPNA2, KPNA3, KPNA6, KPNB1, KRI1, KRR1, KRT1, KRT10, KRT14, KRT16, KRT17, KRT18, KRT19, KRT2, KRT5, KRT6C, KRT8, KRT9, KTI12, L2HGDH, LAMTOR2, LAMTOR5, LANCL1, LARP1, LARP4, LARP4B, LARP6, LARP7, LAS1L, LASP1, LBR, LDHA, LEMD3, LENG8, LEO1, LGALS3BP, LGMN, LIG4, LIMA1, LIMD1, LIMS1, LIN28B, LIN7C, LLGL1, LLPH, LMCD1, LMNA, LMNB1, LMNB2, LMO7, LOC102724594, LONP1, LPCAT1, LPGAT1, LPP, LRCH1, LRCH2, LRCH3, LRIG1, LRIG3, LRPPRC, LRRC1, LRRC40, LRRC41, LRRC47, LRRC59, LRRFIP1, LRRIQ1, LRSAM1, LRWD1, LSG1, LSM11, LSM12, LSM14A, LSM14B, LSM2, LSM3, LSM4, LSM6, LSM7, LSR, LTV1, LUC7L, LUC7L2, LUC7L3, LUZP1, LYAR, LYPLA2, LYPLAL1, MAD2L1, MADD, MAGED2, MAGI1, MAGOH, MAIP1, MAK16, MAP1B, MAP2K1, MAP2K2, MAP2K3, MAP2K4, MAP2K7, MAP3K7, MAP4, MAP4K4, MAP7D1, MAP7D3, MAPRE1, MAPRE2, MAPT, MARCKS, MARCKSL1, MARK1, MARK2, MARK3, MARVELD2, MASTL, MAT2A, MAT2B, MATR3, MAZ, MB21D2, MBD3, MBNL1, MCAM, MCCC1, MCCC2, MCM2, MCM3, MCM4, MCM5, MCM6, MCM7, MCRIP1, MCTS1, MCU, MDH2, MDN1, MEAF6, MECP2, MED1, MED19, MED22, MED4, MEPCE, MESD, MET, METTL3, MFAP1, MICAL3, MICALL1, MID1, MIF, MINK1, MKI67, MLF2, MMS19, MOB1A, MORF4L1, MORF4L2, MOV10, MPDZ, MPP1, MPST, MPZL1, MRE11, MRGBP, MRI1, MRM3, MRPL11, MRPL14, MRPL16, MRPL17, MRPL18, MRPL2, MRPL20, MRPL21, MRPL22, MRPL23, MRPL24, MRPL27, MRPL28, MRPL32, MRPL40, MRPL41, MRPL43, MRPL44, MRPL47, MRPL52, MRPL53, MRPL55, MRPL58, MRPS10, MRPS11, MRPS12, MRPS14, MRPS15, MRPS18A, MRPS18B, MRPS2, MRPS21, MRPS22, MRPS23, MRPS25, MRPS26, MRPS27, MRPS28, MRPS31, MRPS34, MRPS35, MRPS5, MRPS6, MRPS7, MRPS9, MRTO4, MSH2, MSH3, MSH6, MSI1, MSN, MSRB3, MTA1, MTA2, MTDH, MTF1, MTHFD1, MTHFD1L, MTHFD2, MTPAP, MTREX, MTSS2, MVB12A, MYBBP1A, MYEF2, MYH1, MYH10, MYH9, MYL12A, MYL6, MYO1B, MYO1C, MYO1D, MYO1E, MYO6, MZT2B, NAA10, NAA50, NACA, NAE1, NAMPT, NAP1L4, NARS1, NASP, NCAPD2, NCAPD3, NCAPG, NCAPG2, NCAPH, NCBP1, NCBP2, NCBP2AS2, NCBP3, NCK1, NCK2, NCKAP1, NCLN, NCOA5, NCOA7, NCOR1, NDC1, NDEL1, NDRG3, NDUFA12, NDUFA13, NDUFA2, NDUFA5, NDUFA7, NDUFA8, NDUFA9, NDUFAF2, NDUFB4, NDUFS1, NDUFS3, NDUFS4, NDUFS5, NDUFS6, NDUFS7, NDUFS8, NDUFV1, NDUFV2, NDUFV3, NEBL, NECAP2, NECTIN2, NEDD1, NEDD4L, NEDD8, NEFL, NEK7, NEK9, NELFE, NEO1, NF2, NGDN, NGLY1, NHERF1, NHERF2, NHP2, NHSL1, NHSL3, NIBAN2, NIFK, NIP7, NIPBL, NIPSNAP2, NISCH, NKD2, NKIRAS1, NKIRAS2, NKRF, NMD3, NME2, NME4, NNT, NOB1, NOC2L, NOC3L, NOL10, NOL12, NOL7, NOL9, NOLC1, NOM1, NONO, NOP10, NOP14, NOP16, NOP2, NOP53, NOP56, NOP58, NOS1AP, NOSIP, NOTCH1, NOTCH2, NPEPPS, NPM1, NPM3, NR2F2, NSA2, NSF, NSRP1, NSUN2, NTPCR, NUB1, NUBP1, NUBP2, NUCKS1, NUCLEOLIN, NUDC, NUDCD2, NUDT11, NUDT21, NUDT5, NUFIP2, NUMA1, NUMB, NUP107, NUP133, NUP153, NUP155, NUP188, NUP205, NUP50, NUP88, NUP93, NUP98, NUSAP1, NVL, NXF1, OAT, OCLN, OCRL, OGFR, OGT, OLA1, ORC2, ORC3, ORC5, OSBPL8, OSBPL9, OSGEP, OTULIN, OXCT1, P2RX3, P4HB, PA2G4, PABPC1, PABPC4, PABPN1, PACS1, PACSIN2, PACSIN3, PAF1, PAG1, PAICS, PAK2, PAK4, PALB2, PALLD, PALM2AKAP2, PALS1, PARD3, PARD3B, PARD6B, PARD6G, PARK7, PARP1, PARVA, PATL1, PAXBP1, PBRM1, PC, PCBP1, PCBP2, PCCA, PCCB, PCDH19, PCDH7, PCDH9, PCID2, PCK2, PCLAF, PCMT1, PCNA, PCNP, PDAP1, PDCD2L, PDCD5, PDCD6, PDCD6IP, PDCD7, PDHA1, PDHB, PDHX, PDIA3, PDIA4, PDIA6, PDK3, PDLIM1, PDLIM5, PDLIM7, PDS5A, PDS5B, PDXDC1, PDXP, PDZD11, PEAK1, PEG10, PELO, PEPD, PES1, PFDN1, PFDN2, PFDN6, PFKL, PFKM, PFKP, PFN1, PGAM1, PGAM5, PGBD5, PGK1, PGM3, PHACTR2, PHACTR4, PHAX, PHB1, PHB2, PHC2, PHF3, PHF5A, PHF6, PHF8, PHLDA3, PHLDB1, PHRF1, PI4KA, PICALM, PIH1D1, PIK3CA, PIK3R1, PIK3R2, PIK3R3, PIN1, PIN4, PINX1, PKM, PKN1, PKN2, PKN3, PKP2, PKP4, PLAA, PLCH1, PLCL2, PLD3, PLEC, PLEKHA1, PLEKHA5, PLEKHA7, PLEKHG2, PLK1, PLPBP, PLRG1, PLS3, PLXNA1, PLXNB2, PMS1, PNISR, PNN, PNO1, PNP, POLA1, POLA2, POLD1, POLD2, POLD3, POLDIP2, POLDIP3, POLR1G, POLR2A, POLR2B, POLR2C, POLR2E, POLR2G, POLR2I, POLR2L, POLR3A, POLR3C, POLR3D, POLR3K, POM121C, POP7, PPA1, PPAN-P2RY11, PPAT, PPFIA1, PPFIBP1, PPHLN1, PPIA, PPIB, PPID, PPIE, PPIF, PPIG, PPIH, PPIL1, PPIL2, PPIL3, PPIL4, PPM1F, PPM1G, PPME1, PPP1CA, PPP1CB, PPP1CC, PPP1R10, PPP1R12A, PPP1R2, PPP1R8, PPP1R9A, PPP1R9B, PPP2R1A, PPP2R2A, PPP3CA, PPP6C, PPP6R1, PQBP1, PRCC, PRDX1, PRDX2, PRDX3, PRDX4, PRDX6, PRKAA1, PRKAB1, PRKAG1, PRKAR2A, PRKAR2B, PRKCI, PRKCSH, PRKDC, PRKG1, PRKRA, PRMT1, PRMT3, PRMT5, PRORP, PRP4K, PRPF19, PRPF3, PRPF31, PRPF38A, PRPF38B, PRPF4, PRPF40A, PRPF6, PRPF8, PRPS2, PRRC2A, PRRC2B, PRRC2C, PRSS1, PRSS3, PSAT1, PSD3, PSIP1, PSMA1, PSMA2, PSMA4, PSMA7, PSMB2, PSMB5, PSMB6, PSMC1, PSMC2, PSMC3, PSMC4, PSMC5, PSMC6, PSMD1, PSMD10, PSMD11, PSMD14, PSMD2, PSMD3, PSMD4, PSMD6, PSMD7, PSMD9, PSME2, PSME3IP1, PSPC1, PSTPIP2, PTBP1, PTCD3, PTGES3, PTPN11, PTPN12, PTPN13, PTPN14, PTPN3, PUF60, PUM1, PUM3, PURA, PURB, PUS1, PWP1, PYCR2, PYCR3, PYGL, PYM1, RAB11A, RAB11FIP1, RAB11FIP2, RAB11FIP5, RAB1B, RAB21, RAB3GAP1, RAB5A, RAB5C, RAB6B, RAB8A, RABL3, RABL6, RACK1, RAD21, RAD50, RAD51AP1, RAD51C, RAD9A, RAE1, RAF1, RAI14, RALBP1, RALGAPA1, RALGAPB, RALY, RAN, RANBP1, RANBP2, RANBP3, RANBP9, RANGAP1, RARS1, RASA3, RAVER1, RB1, RBBP4, RBBP5, RBBP6, RBBP7, RBFOX2, RBM10, RBM12B, RBM14, RBM15, RBM15B, RBM17, RBM19, RBM22, RBM25, RBM26, RBM27, RBM28, RBM3, RBM33, RBM34, RBM39, RBM42, RBM8A, RBMX, RBMXL1, RCC1, RCC2, RCL1, RCN2, RCOR1, RCOR3, RDX, RELL1, REPIN1, REPS1, REXO4, RFC1, RFC2, RFC3, RFC4, RFC5, RFLNB, RFTN1, RHEB, RHOBTB3, RHOT2, RIC8A, RICTOR, RIF1, RING1, RIOK1, RIOK2, RIOX1, RNASEH2C, RNF121, RNF149, RNF2, RNF214, RNF7, RNMT, RNPC3, RNPS1, RO60, ROBO1, ROBO2, ROR1, ROR2, RP2, RP9, RPA1, RPAP3, RPF2, RPGR, RPL10, RPL10A, RPL11, RPL12, RPL13, RPL13A, RPL14, RPL15, RPL18, RPL18A, RPL19, RPL21, RPL22, RPL23, RPL23A, RPL24, RPL26, RPL26L1, RPL27, RPL27A, RPL28, RPL29, RPL3, RPL30, RPL31, RPL32, RPL34, RPL35, RPL35A, RPL36, RPL36A, RPL37A, RPL38, RPL39, RPL4, RPL5, RPL6, RPL7, RPL7A, RPL7L1, RPL8, RPLP0, RPLP1, RPLP2, RPN1, RPN2, RPP25L, RPP30, RPP38, RPRD1A, RPRD1B, RPRD2, RPS10, RPS11, RPS12, RPS13, RPS15, RPS15A, RPS16, RPS18, RPS19, RPS19BP1, RPS2, RPS20, RPS21, RPS23, RPS24, RPS25, RPS26, RPS27, RPS27A, RPS27L, RPS28, RPS29, RPS3, RPS3A, RPS4X, RPS5, RPS6, RPS6KA1, RPS6KA3, RPS6KA5, RPS7, RPS8, RPS9, RPSA, RPUSD3, RRM2, RRP1, RRP12, RRP15, RRP1B, RRP7A, RRS1, RSL1D1, RSRC1, RSRC2, RSU1, RTCB, RTF1, RTF2, RTN4, RUVBL1, RUVBL2, RWDD4, S100A8, S100A9, SACK1B, SAE1, SAFB, SAFB2, SAMD1, SAMHD1, SAP130, SAP18, SAP30, SAP30BP, SARM1, SART1, SART3, SASS6, SAV1, SBDS, SBF1, SBNO1, SCAF1, SCAF11, SCAF4, SCAMP3, SCARB1, SCFD1, SCML1, SCML2, SCNM1, SCO2, SCOC, SDCBP, SDF2, SDF2L1, SEC13, SEC16A, SEC22B, SEC23A, SEC23IP, SEC24A, SEC24B, SEC31A, SEC61A1, SEC63, SEH1L, SEMA6A, SEMA6D, SENP1, SENP3, SERBP1, SERPINH1, SET, SETD1A, SF1, SF3A1, SF3A2, SF3A3, SF3B1, SF3B2, SF3B3, SF3B4, SF3B5, SF3B6, SFPQ, SFSWAP, SFXN1, SFXN2, SH3BP4, SH3GL1, SH3KBP1, SH3PXD2A, SH3PXD2B, SHANK2, SHB, SHC1, SHKBP1, SHMT2, SHTN1, SIN3A, SIPA1L1, SIRT5, SKA3, SKIC2, SKIC3, SKIC8, SKP1, SLAIN2, SLC12A2, SLC12A6, SLC16A1, SLC1A5, SLC25A1, SLC25A11, SLC25A12, SLC25A13, SLC25A17, SLC25A19, SLC25A21, SLC25A22, SLC25A24, SLC25A3, SLC25A4, SLC25A5, SLC25A6, SLC29A1, SLC30A1, SLC35E1, SLC38A1, SLC38A10, SLC38A2, SLC39A10, SLC39A14, SLC39A6, SLC3A2, SLC4A2, SLC4A7, SLC6A15, SLC7A5, SLFN11, SLIRP, SLK, SLTM, SLU7, SLX9, SMAD2, SMAP2, SMARCA5, SMARCC1, SMARCC2, SMARCD1, SMARCD2, SMARCE1, SMC1A, SMC2, SMC3, SMC4, SMCHD1, SMN2, SMNDC1, SMOC1, SNAP23, SNAP25, SNAP29, SNAP47, SNAPIN, SNCA, SND1, SNIP1, SNRNP200, SNRNP27, SNRNP40, SNRNP48, SNRNP70, SNRPA, SNRPA1, SNRPB2, SNRPC, SNRPD1, SNRPD2, SNRPD3, SNRPE, SNRPF, SNRPG, SNRPN, SNTB1, SNTB2, SNU13, SNW1, SNX1, SNX17, SNX2, SNX3, SNX30, SNX4, SNX5, SNX9, SON, SORBS1, SOWAHC, SP1, SPAG9, SPART, SPATA2, SPECC1, SPNS1, SPOUT1, SPTAN1, SPTBN1, SPTBN2, SQSTM1, SRA1, SRBD1, SREK1, SREK1IP1, SRGAP2, SRP14, SRP19, SRP68, SRP72, SRP9, SRPK1, SRPRA, SRPRB, SRRM1, SRRM2, SRRT, SRSF1, SRSF10, SRSF11, SRSF2, SRSF3, SRSF4, SRSF5, SRSF7, SRSF8, SRSF9, SS18, SSB, SSBP1, SSR3, SSR4, SSRP1, ST13, STAT3, STAU1, STEAP3, STIM1, STIM2, STIP1, STK10, STK24, STK25, STK26, STK3, STK39, STK4, STMN1, STOM, STOML2, STRAP, STRBP, STRN4, STT3A, STUB1, STX18, STX2, STX5, STX6, STX7, STXBP1, STXBP2, STXBP3, STXBP6, SUB1, SUCLG1, SUGP1, SUGP2, SULT1A1, SUPT16H, SUPT3H, SUPT5H, SURF4, SURF6, SUZ12, SYAP1, SYMPK, SYNCRIP, SYNJ2, SYNRG, SYTL4, TAB1, TAB2, TAB3, TAF10, TAF15, TAF4, TAF7, TAF9, TAGLN2, TANC1, TARDBP, TARS1, TBC1D10A, TBC1D10B, TBC1D15, TBC1D23, TBC1D24, TBC1D5, TBCE, TC2N, TCAF1, TCEAL3, TCERG1, TCF12, TCOF1, TCP1, TDRD3, TDRP, TECR, TENM3, TES, TEX10, TFAM, TFB1M, TFB2M, TFG, TFIP11, TFRC, THAP11, THOC2, THOC3, THRAP3, THUMPD3, TIMM13, TIMM29, TIMM44, TIMM50, TIPRL, TJAP1, TJP1, TJP2, TKT, TLE3, TLK2, TLN1, TM9SF3, TMA16, TMA7, TMEM132E, TMEM165, TMEM209, TMEM237, TMEM263, TMEM33, TMEM51, TMOD3, TMPO, TMTC3, TNFRSF10B, TNIK, TNPO1, TNPO3, TNRC6A, TNRC6B, TOE1, TOLLIP, TOMM22, TOMM34, TOP1, TOP3B, TOR1AIP1, TOR1AIP2, TOX4, TP53, TP53BP2, TPD52, TPD52L1, TPD52L2, TPI1, TPPP, TPR, TPX2, TRA2A, TRA2B, TRAF3, TRAF4, TRAM1, TRAP1, TRAPPC10, TRAPPC5, TRIM25, TRIM26, TRIM28, TRIM9, TRIO, TRIOBP, TRIP12, TRIP13, TRIP6, TRMT1, TRMT10C, TRMT112, TRMT1L, TRMT2A, TRMT61A, TSEN34, TSFM, TSG101, TSLIG3A, TSLIG3B, TSNAX, TSR1, TSSC4, TSTD2, TTC27, TTC7B, TTC9C, TTF2, TTK, TTN, TUBA1A, TUBA1B, TUBA1C, TUBB, TUBB2A, TUBB2B, TUBB3, TUBB4A, TUBB4B, TUBB6, TUBG1, TUBGCP2, TUBGCP3, TUFM, TWF2, TXLNA, TXLNG, TXN, TXNDC9, TXNL4A, TYMS, U2AF2, U2SURP, UACA, UBA1, UBA2, UBAP1, UBAP2, UBAP2L, UBE2I, UBE2M, UBE2S, UBL5, UBR4, UBTF, UBXN1, UCK2, UFD1, UFL1, UGDH, UNC45A, UNC5B, UPF1, UPF3B, UQCRC2, UQCRFS1, URI1, USO1, USP10, USP11, USP31, USP39, USP42, USP46, USP6NL, USP7, USP9X, UTP14A, UTP18, UTP20, UTP4, VAMP3, VANGL1, VAT1, VBP1, VCP, VDAC1, VDAC2, VDAC3, VIM, VIPAS39, VIRMA, VPS26C, VPS28, VPS37B, VPS45, VPS4B, VPS51, VPS53, VRK1, VWA8, WAC, WAPL, WARS1, WASF1, WASF2, WASHC2A, WASHC2C, WASHC4, WASHC5, WASL, WBP11, WDCP, WDR18, WDR20, WDR3, WDR33, WDR41, WDR48, WDR5, WDR54, WDR6, WDR70, WDR77, WDR82, WDR83, WIPF1, WIPF2, WIPF3, WIPI2, WRAP53, WRNIP1, WTAP, XAB2, XPO1, XPO5, XPO7, XPOT, XRCC1, XRCC3, XRCC4, XRCC5, XRCC6, XRN2, YAF2, YARS1, YBX1, YBX3, YEATS4, YES1, YKT6, YLPM1, YME1L1, YTHDC1, YTHDF2, YTHDF3, YWHAB, YWHAE, YWHAG, YWHAH, YWHAQ, YWHAZ, YY1, ZC3H13, ZC3H14, ZC3H15, ZC3H18, ZC3H4, ZC3HAV1, ZC3HC1, ZCCHC17, ZCCHC3, ZCRB1, ZDHHC14, ZDHHC20, ZDHHC5, ZDHHC8, ZFAND2B, ZFR, ZMAT2, ZMPSTE24, ZNF143, ZNF207, ZNF280C, ZNF318, ZNF326, ZNF512, ZNF598, ZNF622, ZNF638, ZNF687, ZNF8, ZNG1A, ZRANB2, ZRSR2, ZW10, ZWILCH, ZYX
